Gene lists read by software from the paper's tables and supplementary files (Rummagene). Names were converted to human gene symbols, whatever the organism studied; row order is not kept.

Genes (10): AKT2, S100A6, S100P, AGR2, ERBB2, ADAM9, CDH1, MSLN, KRAS, S100A4
Column: main.nxml--Pro-tumorigenic_Protein
Caption: in the identification of ten pro-tumorigenic, and five tumor suppressor proteins in our data (**Table 2**)  Number and proportion of identified pro-tumorigenic and tumor suppressor proteins in acquired explorative pancreatic dataset. The acquired dataset described and analyzed in Fig. 3 was screened for commonly known (a) pro-tumorigenic and (b) tumor suppressor proteins in tissues of PDAC, CP and Normal Pancreas. Listed values represent the percentage of samples in which the respective Protein Of Interest (POI) has been identified as well as the corresponding absolute number of samples in bracketsADAM9AGR2AKT2CDH1ERBB2KRASMSLNS100A4S100A6S100P

Paper: PMC9841175
